Paper: PMC10897179 (part 2 of 2)
Gene lists read by software from the paper's tables and supplementary files (Rummagene). Names were converted to human gene symbols, whatever the organism studied; row order is not kept.

Column: 44319_2023_24_MOESM4_ESM.xlsx-TargetScan8_0_miR-124-3p_1_expr-gene_name
Genes (1708): AAK1, ABCA1, ABCA2, ABCC4, ABHD3, ABHD4, ABHD5, ABL2, ABR, ACAA2, ACADVL, ACAN, ACHE, ACSL1, ACTN4, ACTR8, ACVR2B, ADAM19, ADAM22, ADAMTS14, ADAMTS20, ADAMTS9, ADCY9, ADCYAP1, ADIPOR2, ADNP2, AFF1, AFF4, AGBL4, AGO1, AGO3, AGPAT5, AGPS, AGRN, AHR, AHRR, AIDA, AIF1L, AK2, AK3, AK4, AKAP13, AKAP19, AKAP6, AKT1S1, AKT2, AKT3, ALCAM, ALDH1L2, ALDH6A1, ALDH9A1, ALG2, ALG9, ALS2, AMMECR1, AMMECR1L, AMOT, AMOTL1, AMPD3, ANAPC7, ANGEL1, ANKFY1, ANKIB1, ANKLE2, ANKRD13A, ANKRD13C, ANKRD27, ANKRD44, ANKS1B, ANO5, ANTXR2, ANXA11, ANXA4, ANXA5, ANXA7, AP1G1, AP1M2, AP3M1, APBA3, APBB2, APEX2, APH1B, APLN, AR, ARFGEF2, ARFIP1, ARGLU1, ARHGAP19, ARHGAP32, ARHGAP39, ARHGDIA, ARHGEF1, ARHGEF17, ARHGEF37, ARHGEF4, ARHGEF40, ARID5B, ARIH1, ARK2C, ARL10, ARL5A, ARL5B, ARPC1B, ARRB1, ARRDC1, ASB1, ASCC2, ASF1A, ASPNAT, ASXL2, ATAD2B, ATCAY, ATF7IP, ATL3, ATMIN, ATP11A, ATP1A1, ATP2B4, ATP6V0A2, ATP6V0E1, ATP7A, ATXN1L, AXIN1, B4GALNT3, B4GALT1, BACE1, BACH2, BAG5, BAHD1, BAZ2B, BCAT1, BCKDHA, BCL11B, BCL2L11, BCL2L13, BCL6, BCL7A, BCL9L, BEND3, BICD2, BID, BLOC1S6, BMF, BMP3, BMP6, BMPR1A, BMPR1B, BRD4, BRWD1, BRWD3, BTBD10, BTBD7, BTG2, C11orf87, C1GALT1, C1orf21, C21orf91, C2orf68, C2orf69, C3orf38, C4orf46, C9orf72, CACFD1, CACNA1E, CACNA2D1, CACNB2, CACNB4, CACUL1, CADM1, CADPS, CALCB, CALCOCO1, CALU, CAMTA2, CAND2, CAPN1, CAPN2, CAPN6, CAPNS1, CARHSP1, CASC3, CASKIN1, CASQ2, CAV1, CBFB, CBL, CBLL1, CBX2, CC2D1B, CCDC177, CCDC50, CCDC6, CCDC71L, CCDC86, CCDC88A, CCND2, CCND3, CCNY, CD151, CD164, CD276, CD82, CDC14A, CDC42EP3, CDC73, CDCA7, CDCP1, CDH2, CDH4, CDH9, CDK13, CDK18, CDK4, CDR2L, CDYL2, CEBPA, CEBPG, CELSR1, CELSR3, CEP350, CEP85L, CERS2, CGN, CHD1, CHD7, CHIC1, CHIC2, CHMP2B, CHODL, CHP1, CHRD, CHST1, CHST14, CHSY1, CLCN6, CLDND1, CLIC6, CLIP1, CLIP3, CLMN, CLMP, CLOCK, CLVS2, CMPK1, CMTM4, CNEP1R1, CNIH4, CNKSR3, CNN3, CNOT1, CNOT11, CNOT2, CNTN1, CNTN3, CNTN4, CNTNAP5, COBLL1, COL12A1, COL4A1, COLGALT1, COPZ1, COTL1, CPD, CPEB1, CPNE3, CPNE5, CPOX, CPPED1, CPT1A, CRAT, CREB1, CREB3L2, CREBRF, CRKL, CRTC3, CRYBG3, CSDE1, CSPP1, CSTF2, CSTF3, CTC1, CTDSP1, CTDSP2, CTDSPL, CTNND1, CTNS, CTSH, CTSZ, CTXN1, CUL5, CXADR, CYB5A, CYBRD1, CYS1, DAAM2, DAB2, DACT1, DAP, DAPK1, DCAF12L1, DCAF16, DCAF5, DCAF7, DCAKD, DCLRE1C, DCTN4, DCUN1D1, DCUN1D2, DCUN1D3, DCUN1D5, DDA1, DDI2, DDX3X, DDX3Y, DDX6, DENND4C, DENND6A, DEPTOR, DESI2, DGAT2, DGKE, DGKH, DHCR24, DHDDS, DHRS1, DHX36, DIAPH1, DIAPH2, DICER1, DIP2B, DLL4, DLX2, DLX3, DMD, DMRTA1, DMXL1, DNAAF9, DNAJB14, DNAJC1, DNAJC25, DNASE2, DNM2, DNMT3B, DPH3, DPY19L3, DPY19L4, DPYSL5, DRAM1, DRAXIN, DSG2, DST, DTNA, DTX4, DUSP15, DUSP3, DUSP6, DYNC1LI2, DYRK1A, DYRK2, DZIP1, E2F3, E2F5, E2F6, EAF1, EBF1, EBF2, EBF3, ECE1, ECI2, EDEM1, EDNRB, EEA1, EEF2K, EFCAB14, EFHC1, EFHD2, EFNA5, EFNB1, EFNB3, EGR1, EGR2, EHD1, EHD3, EIF2S1, EIF3B, EIF4EBP2, ELF3, ELK3, ELK4, ELL2, ELMO2, ELOVL5, EMC10, EMC3, EMD, EML5, EML6, EN2, ENAH, ENDOD1, ENOX1, ENPP4, ENTPD5, ENY2, EPC1, EPG5, EPHA10, EPHA2, EPHA3, EPHA7, EPHB4, EPHX4, EPN2, EPS8, ERF, ERMP1, ERN1, ESYT2, ETF1, ETNK1, ETNK2, ETS1, ETV1, ETV3, EVI5, EXTL2, EXTL3, EYA1, EYA2, EYA3, EYA4, EZH2, F11R, FAF2, FAM117A, FAM133A, FAM133B, FAM163A, FAM171A1, FAM171B, FAM174B, FAM177A1, FAM199X, FAM204A, FAM219B, FAM222B, FAM53B, FAM76A, FAM76B, FAM78A, FAM81A, FAR1, FARP1, FBRSL1, FBXL4, FBXO10, FBXO27, FBXO28, FBXO30, FBXO31, FBXO36, FBXO38, FBXO42, FCHO2, FCHSD2, FGD5, FGF14, FHIP1A, FIGN, FKBP15, FKBP1B, FLNB, FLOT1, FLOT2, FLRT3, FMNL2, FMR1, FNBP1L, FNIP2, FOSL2, FPGS, FRAS1, FRMD4A, FRMD4B, FRMD8, FRRS1L, FRS2, FSBP, FSD1L, FSTL1, FSTL3, FSTL4, FSTL5, FUBP1, FURIN, FXR1, FXR2, FZD4, FZD5, FZD8, G3BP1, G3BP2, GABPB2, GABRB1, GABRB3, GABRQ, GALNT1, GALNT10, GALNT12, GALNT13, GALNT4, GALNT9, GAMT, GAPVD1, GAS1, GAS2, GATAD2B, GCDH, GCH1, GCNT4, GDAP1L1, GDAP2, GDPD5, GFPT2, GGA1, GGA2, GGPS1, GID8, GINM1, GIT2, GJC1, GK5, GLCE, GLI3, GLIS2, GLRB, GLTP, GMCL1, GMFB, GMPR, GNA13, GNAI1, GNAI2, GNAI3, GNAL, GNAQ, GNG10, GNG2, GNL1, GNS, GORASP1, GPAM, GPATCH8, GPC1, GPC4, GPD2, GPM6B, GPR153, GPR173, GPR37, GPR50, GPR85, GPRIN3, GPT2, GRB2, GRIA2, GRID1, GRIN2A, GRIN3A, GRSF1, GSK3B, GSN, GSS, GSTK1, GTF2A1, GUCD1, GXYLT1, GZF1, HADH, HADHA, HBP1, HDAC4, HDAC5, HEATR1, HEATR6, HEBP2, HECTD2, HEXIM1, HIC1, HIF1AN, HIP1, HIPK1, HIPK2, HIPK3, HIVEP1, HIVEP2, HIVEP3, HLF, HMGXB4, HOOK3, HOXA5, HOXB1, HP, HRH1, HS1BP3, HS2ST1, HSPB8, HTATIP2, HTR2C, IAPP, ICMT, IDE, IFFO2, IFT56, IGF2BP1, IKZF2, IL11, IL17RD, ILDR2, IMPACT, INF2, INO80C, INO80D, INSIG2, INSM1, INTS12, IPCEF1, IPMK, IPO11, IPO8, IQGAP1, IQGAP2, IRF1, IRF2BP2, IRF2BPL, IRGQ, ISG20L2, IST1, ISY1-RAB43, ITGA11, ITGA3, ITGA7, ITGAE, ITGB1, ITGB3, ITM2C, ITPKB, ITPR3, ITPRIP, ITPRIPL2, ITSN2, JAG1, JAG2, JAGN1, JAKMIP3, JAM2, JAZF1, JPH1, KANK1, KAT7, KATNBL1, KCNA6, KCNB1, KCNJ12, KCNJ2, KCNJ6, KCNK10, KCNK2, KCNK3, KCNMB4, KCNN3, KCNQ3, KCNQ5, KCNS2, KCTD12, KCTD5, KCTD7, KDELR2, KDM5A, KIAA1671, KIAA1958, KIAA2013, KIF13B, KIF16B, KIF21B, KIF26A, KIF26B, KIF2A, KIF3A, KLF13, KLF15, KLF16, KLF4, KLF6, KLHL17, KLHL24, KLHL27, KLHL28, KLHL42, KLLN, KPNA1, KPNA3, KPNA4, KPNB1, KRR1, L2HGDH, LAD1, LAMC1, LANCL3, LARP1, LARP4B, LCLAT1, LCP1, LDLRAD4, LDLRAP1, LEMD2, LEMD3, LHX2, LHX4, LIF, LIMCH1, LIMD2, LIMS1, LIN28B, LIPE, LITAF, LIX1, LMAN1, LMAN2L, LMF2, LMO3, LMO4, LNX2, LONRF1, LPCAT2, LPCAT3, LPIN1, LPP, LRCH4, LRFN1, LRIG1, LRP6, LRRC1, LRRC3, LRRC57, LRRC58, LRRC7, LRRFIP2, LUC7L2, LYSMD3, LZIC, LZTS1, MACF1, MACROD2, MAGT1, MAML1, MAN2A1, MANBAL, MAP1B, MAP2K4, MAP2K6, MAP3K1, MAP3K2, MAP3K3, MAP7, MAPK1, MAPK10, MAPK14, MAPK4, MAPKAPK2, MAPRE1, MARK1, MARVELD1, MAT2A, MATCAP2, MATN2, MAU2, MBNL3, MBOAT2, MCF2, MCU, MCUR1, MDC1, MDGA2, MDK, MECOM, MECP2, MED12L, MED26, MEF2A, MEMO1, METAP2, METTL16, MGA, MGAT4A, MGAT5, MIB1, MID1, MID1IP1, MITF, MKX, MLEC, MLLT1, MLLT3, MLXIP, MMD2, MOB1B, MOCS1, MON2, MORC4, MPC1, MPZL1, MSL2, MSRA, MSRB1, MTDH, MTF1, MTM1, MTMR10, MTMR12, MTMR6, MTR, MTX3, MXD1, MXD4, MYADM, MYB, MYCBP, MYH10, MYH11, MYH9, MYLIP, MYNN, MYO10, MYO1C, MYO1E, MYO5A, MYO5B, MYO9A, MYPN, MYRF, MYRIP, N4BP1, N4BP2L2, NAA15, NACC1, NACC2, NAP1L1, NAP1L3, NAP1L5, NAPEPLD, NAV1, NAV2, NAV3, NCAM2, NCKIPSD, NCOA2, NCOA4, NDFIP1, NDFIP2, NDST1, NEBL, NECAP2, NEGR1, NEK9, NEURL1B, NEUROD1, NEUROG3, NFASC, NFAT5, NFATC1, NFATC2, NFIA, NFIB, NFIC, NFIX, NHLH1, NHLRC2, NHSL2, NID1, NIPA1, NIPBL, NKAIN2, NKAP, NKRF, NLGN4X, NME4, NMT1, NOL4, NPAT, NPLOC4, NPTN, NR2C2, NR3C1, NR3C2, NR4A1, NR4A3, NRAS, NRCAM, NRG1, NRG2, NRP1, NRP2, NSUN2, NTNG2, NUDCD2, NUDT3, NUDT4, NUFIP2, NUMA1, NUP210, NXF1, NXN, NXT2, NYNRIN, OAF, OGFOD3, OGFRL1, OLFM3, ONECUT1, ONECUT2, ONECUT3, OPRK1, ORC2, OSBP, OSBP2, OSBPL10, OSBPL11, OSBPL3, OSBPL6, OSBPL7, OSBPL8, OTUD1, OTUD3, OTUD4, OXSR1, P4HA1, P4HA2, PABIR1, PABIR2, PADI2, PAFAH1B1, PALLD, PALM, PAM, PAN3, PANK1, PAPOLG, PAPPA, PAPSS2, PAQR8, PAQR9, PARP16, PARP8, PARP9, PAX3, PCCB, PCDH1, PCDH17, PCDH19, PCDH7, PCDH8, PCDHA1, PCDHA10, PCDHA11, PCDHA12, PCDHA13, PCDHA2, PCDHA3, PCDHA4, PCDHA5, PCDHA6, PCDHA7, PCDHA8, PCDHA9, PCDHAC1, PCDHAC2, PCGF5, PCSK6, PCYOX1, PDCD6, PDE10A, PDE12, PDE2A, PDE4A, PDE4B, PDE4D, PDE5A, PDE7A, PDIK1L, PDXK, PDZD2, PEA15, PEAK1, PECR, PEG3, PEMT, PEX19, PGAP1, PGF, PGM1, PGM2L1, PGPEP1, PGRMC2, PHACTR2, PHEX, PHF12, PHF19, PHF6, PHIP, PHKA1, PHLDB1, PI4K2B, PIAS1, PIEZO2, PIK3C2A, PIK3CA, PIK3IP1, PIKFYVE, PIM1, PIM3, PIP4K2C, PITPNA, PKN2, PLAG1, PLAGL2, PLCB1, PLCXD3, PLD1, PLD5, PLEC, PLEKHA3, PLEKHA6, PLEKHF1, PLEKHF2, PLEKHG3, PLEKHH1, PLEKHM3, PLIN3, PLOD3, PLP2, PLXNA3, PLXNB2, PMEPA1, PML, PNN, PNPLA2, POC1B, POC1B-GALNT4, POFUT3, POGK, POGLUT1, POLR3G, POU2F1, PPARGC1B, PPFIBP2, PPIF, PPM1F, PPM1L, PPP1R13L, PPP1R3B, PPP1R3D, PPP2R5E, PPP6R1, PPP6R2, PPTC7, PRDM13, PRDM2, PRDX6, PRKAA2, PRKAG2, PRKD1, PRKG1, PRLR, PROX1, PRPF38B, PRPF40A, PRPS1, PRR14L, PRRC1, PRRX1, PSEN1, PSMD5, PTAR1, PTBP1, PTBP2, PTBP3, PTDSS1, PTGR3, PTPN1, PTPN11, PTPN12, PTPN4, PTPN9, PTPRD, PTPRJ, PTPRQ, PTPRZ1, PTTG1IP, PURA, PUS3, PUS7, PXMP4, QDPR, QKI, QSER1, QSOX1, RAB10, RAB11A, RAB11FIP1, RAB11FIP4, RAB11FIP5, RAB14, RAB22A, RAB27A, RAB2A, RAB34, RAB38, RAB3D, RAB43, RAB4A, RAB9B, RAD17, RAD54B, RAD54L2, RALA, RALBP1, RALGDS, RALGPS1, RALGPS2, RANBP10, RAP1A, RAP1GAP2, RAP2A, RAP2B, RAPGEF1, RAPGEF2, RAPH1, RARG, RASD2, RASGEF1A, RASSF3, RASSF5, RASSF8, RAVER1, RAVER2, RB1CC1, RBCK1, RBL1, RBM12, RBM20, RBM23, RBM24, RBM33, RBMS1, RBMS2, RBMS3, RCAN1, RCC2, RCOR1, RDH10, REEP1, REEP2, REEP3, RELA, RERE, RFFL, RFX1, RFX3, RFX4, RGS9, RHBDF1, RHBDL3, RHOA, RHOG, RHOQ, RHOU, RILPL1, RIMBP2, RLIM, RNF11, RNF114, RNF125, RNF128, RNF135, RNF141, RNF144A, RNF19A, RNF213, RNF216, RNF217, RNFT1, RNPEPL1, ROCK1, ROCK2, ROR2, RPH3AL, RPIA, RPS6KA1, RPS6KA4, RPS6KB1, RRAGD, RRAS, RRBP1, RREB1, RRM2B, RSRC2, RTCB, RUFY2, RWDD4, RXRA, RYBP, RYK, RYR1, RYR2, RYR3, SALL4, SAMD12, SAMD4A, SAMD4B, SAP30L, SAR1B, SART3, SASH1, SBK1, SBNO2, SCAMP2, SCAMP4, SCD, SCML4, SCN2B, SCN4B, SCUBE3, SDAD1, SDC4, SDF2L1, SDK1, SEC22C, SEC61A2, SEMA5A, SEMA6A, SEMA6C, SEMA6D, SEPSECS, SERINC2, SERP1, SERTAD2, SERTAD3, SERTAD4, SESN3, SESTD1, SETBP1, SFRP5, SFT2D2, SFT2D3, SFXN1, SGCD, SGCZ, SGIP1, SGK1, SGMS1, SGMS2, SGPL1, SGPP1, SGSM2, SH2B3, SH2D5, SH3BP5L, SH3GL3, SH3GLB1, SH3KBP1, SH3PXD2A, SH3RF1, SH3RF3, SHANK2, SHC1, SHC3, SHC4, SHISA7, SHISA9, SHPK, SHROOM4, SIGMAR1, SIK1, SIK2, SIRT1, SIX4, SKI, SLAIN2, SLBP, SLC10A7, SLC12A2, SLC12A9, SLC15A4, SLC16A1, SLC16A13, SLC16A14, SLC17A5, SLC18A2, SLC19A2, SLC1A4, SLC22A5, SLC25A1, SLC25A20, SLC25A30, SLC25A37, SLC25A39, SLC26A2, SLC27A1, SLC29A1, SLC2A13, SLC30A4, SLC30A7, SLC31A1, SLC31A2, SLC33A1, SLC35A3, SLC35A4, SLC35F3, SLC35F5, SLC35G1, SLC38A12, SLC39A9, SLC41A2, SLC44A2, SLC44A5, SLC48A1, SLC4A7, SLC4A8, SLC50A1, SLC5A3, SLC6A5, SLC7A1, SLC7A14, SLC7A2, SLC7A8, SLC9A2, SLC9A6, SLC9A9, SLC9D1, SLCO4C1, SLCO5A1, SLIT1, SLITRK2, SLITRK3, SLITRK4, SLITRK5, SLITRK6, SMAD5, SMARCAD1, SMARCC1, SMCO4, SMCR8, SMOX, SMPD3, SMURF2, SMYD5, SNAI2, SNAP29, SNCAIP, SNF8, SNIP1, SNTA1, SNTB2, SNTG1, SNX16, SNX18, SNX2, SNX30, SNX6, SOCS5, SORCS1, SORD, SORL1, SOS1, SOS2, SOX12, SOX8, SP1, SP2, SP3, SP7, SP9, SPAG9, SPATA13, SPECC1L, SPOCK2, SPOCK3, SPOPL, SPPL2A, SPRED1, SPRTN, SPRY1, SPRY2, SPRY3, SPTLC1, SPTLC2, SPTY2D1, SREBF2, SREK1, SREK1IP1, SRGAP1, SRGAP3, SRSF6, SSH1, SSPN, ST3GAL1, ST8SIA1, ST8SIA2, ST8SIA4, STAC, STAG2, STARD7, STAT3, STEAP2, STEAP3, STK35, STK36, STK38, STK39, STK4, STOM, STON2, STOX2, STRN, STRN3, STT3A, STX2, STYX, SUB1, SUCLG2, SUCO, SUGT1, SUMF1, SURF4, SUV39H2, SVIL, SVIP, SYNCRIP, SYNPO2, SYPL1, SYT14, TACC1, TACC2, TADA2B, TAL1, TANC2, TAOK1, TARBP1, TATDN2, TBC1D1, TBC1D13, TBC1D16, TBC1D20, TBC1D5, TBC1D9B, TBX19, TCF3, TCF4, TCTA, TDG, TDRP, TEAD1, TECPR2, TENM1, TET1, TET3, TEX261, TFAP4, TFCP2L1, TFDP2, TFEB, TFRC, TGFBR1, THAP2, THBS2, THEM6, THOP1, THRB, THSD7B, THUMPD1, THUMPD3, TIA1, TJP1, TJP2, TLE4, TLL1, TLN1, TMCC3, TMED1, TMED3, TMED8, TMEM109, TMEM117, TMEM128, TMEM129, TMEM134, TMEM143, TMEM150A, TMEM168, TMEM170B, TMEM178B, TMEM181, TMEM184B, TMEM245, TMEM248, TMEM259, TMEM26, TMEM260, TMEM41A, TMEM50B, TMEM63C, TMEM87B, TMOD1, TMOD2, TNKS, TNRC6B, TOB2, TOM1, TOMM34, TOR1AIP2, TOR3A, TOX, TP53INP1, TP53INP2, TPCN1, TPCN2, TPD52L2, TPST2, TRABD, TRAF3, TRAF6, TRAM2, TRAPPC10, TRIB3, TRIM11, TRIM39, TRIM45, TRIP10, TRMT10A, TRMT6, TRPS1, TSC22D1, TSC22D4, TSEN54, TSHZ1, TSHZ2, TSKU, TSN, TSPAN15, TTC7A, TTC9, TTL, TTPA, TUB, TUBG1, TWSG1, TXLNA, TXNDC5, TXNRD1, TYK2, TYSND1, UAP1L1, UBE2B, UBE2G1, UBE2G2, UBE2I, UBE2O, UBE2W, UBE3A, UBE4A, UBN1, UBN2, UBR2, UBR7, UBTD2, UBXN1, UBXN2A, UCK2, UGGT1, UHMK1, ULK2, UNC119B, UNC5D, UPF3B, USO1, USP1, USP14, USP2, USP24, USP30, USP38, USP45, USP47, USP48, USP49, VAMP3, VAMP4, VAMP7, VANGL1, VANGL2, VAT1, VAT1L, VCAN, VCF1, VEZF1, VIM, VKORC1L1, VLDLR, VMP1, VPS35, VPS37B, VPS37C, VPS4B, VSIG10, VSNL1, VSTM4, WASF2, WDFY3, WDR44, WDR48, WDR81, WIPF1, WIPF2, WIPF3, WIPI2, WNK1, WNK3, WWC3, XKR4, XKR6, XKR7, XPO4, XPO5, XRN1, XYLT1, YEATS2, YIPF6, YJU2B, YME1L1, YOD1, YTHDF3, YY1, ZBED3, ZBED4, ZBTB11, ZBTB16, ZBTB17, ZBTB20, ZBTB34, ZBTB35, ZBTB39, ZBTB41, ZBTB6, ZBTB7A, ZBTB7B, ZBTB7C, ZCCHC14, ZCCHC24, ZDHHC14, ZDHHC17, ZDHHC2, ZDHHC20, ZDHHC3, ZDHHC7, ZDHHC8, ZFAND3, ZFP36L1, ZFP36L2, ZFR2, ZHX3, ZKSCAN3, ZKSCAN4, ZKSCAN8, ZMAT3, ZMPSTE24, ZNF148, ZNF189, ZNF2, ZNF213, ZNF219, ZNF25, ZNF275, ZNF283, ZNF292, ZNF420, ZNF432, ZNF449, ZNF451, ZNF503, ZNF507, ZNF546, ZNF608, ZNF609, ZNF614, ZNF618, ZNF652, ZNF687, ZNF704, ZNF706, ZNF710, ZNF772, ZNF784, ZNHIT6, ZNRF3, ZRANB2, ZSCAN22, ZXDC

Column: 44319_2023_24_MOESM4_ESM.xlsx-Shared_targets-gene_name
Genes (122): ADAM19, ADAMTS14, ALCAM, ANXA11, ATL3, ATP7A, BID, C2orf69, CAPN1, CCDC50, CD151, CERS2, CGN, CHIC2, CHP1, CHST14, CLDND1, CMPK1, CPEB1, CTSZ, CTXN1, DGKE, DMXL1, DRAM1, DUSP3, DZIP1, EDNRB, EFNA5, ELOVL5, EMC10, EML5, ERMP1, ERN1, FAM163A, FCHO2, FSTL1, FURIN, FZD5, GALNT10, GNS, GSK3B, HBP1, HEBP2, HIF1AN, HIPK3, HTATIP2, ITPRIPL2, KIF13B, KIF16B, KLLN, LIN28B, LPP, LRRC58, MAP3K3, MARVELD1, MATN2, MPZL1, MTMR6, MTX3, MXD4, MYADM, MYH9, NDFIP1, NFIA, NFIC, NME4, ONECUT1, OTUD1, OTUD3, P4HA2, PAM, PAPPA, PARP16, PARP9, PCDH19, PI4K2B, PIK3IP1, PTBP3, PTGR3, QSER1, RAB11FIP5, RAB34, RAB38, RBM24, RBMS2, RCC2, REEP3, RNF11, RRAGD, RRM2B, SBNO2, SEC61A2, SERINC2, SFT2D3, SGPL1, SH3KBP1, SH3RF1, SHC4, SHISA9, SLC22A5, SLC25A39, SMCO4, SNAP29, SNX30, SOS2, SPPL2A, SSH1, SSPN, SUMF1, TBC1D16, TGFBR1, TLN1, TMED1, TP53INP1, TWSG1, TXNDC5, TYSND1, UBE2W, UBE3A, ULK2, ZDHHC7, ZMAT3

Column: 44319_2023_24_MOESM5_ESM.xls-IPA_UpstreamRegulators-2000-2022_QIAGEN_All_rights_reserved
Genes (1400): ABCA1, ABCB4, ABCC1, ABCG1, ABL1, ACACA, ACACB, ACE2, ACLY, ACOX1, ACSL3, ACSS2, ACTC1, ACTL6A, ACVR1, ACVR1C, ACVRL1, ADA, ADAM12, ADCYAP1, ADCYAP1R1, ADIPOQ, ADRA1A, ADRA1B, ADRA1D, AEBP1, AFP, AGER, AGPAT2, AGRP, AGT, AHR, AIM2, AKAP13, AKT1, AKT2, AKT3, ALB, ALDH1A1, ALDH1A2, ALDH2, ALOX15, AMBN, AMBP, AMBRA1, AMOT, AMOTL1, AMOTL2, ANGPT2, ANGPTL2, ANGPTL4, ANLN, ANO1, ANPEP, ANXA1, ANXA2, ANXA7, AP2A2, APC, APEX1, APLN, APOA1, APOA4, APOB, APOE, APP, AR, AREG, ARHGAP31, ARID1A, ARID1B, ARID5B, ARNT, ARRB2, ASAH1, ATF2, ATF3, ATF4, ATF6, ATG7, ATIC, ATM, ATN1, ATP1A1, ATP1A2, ATP2A2, ATP6AP2, ATP7A, ATP7B, ATP8A2, AURKB, AVP, B4GALNT1, BAG1, BAG6, BAP1, BCAP31, BCAS2, BCL2, BCL2L1, BCL3, BCL6, BCL6B, BCOR, BDKRB2, BDNF, BGN, BHLHE40, BHMT, BID, BIRC5, BLOC1S5, BMAL1, BMI1, BMP2, BMP4, BMP6, BMP7, BMPR1B, BNIP3L, BOK, BOP1, BRCA1, BRCA2, BRD2, BRD4, BRD7, BSG, BTC, BTNL2, C1QA, C3, C5, C5AR1, C9orf72, CALCA, CALCR, CAMK4, CAMKK2, CAMP, CARD9, CARM1, CASP1, CASP3, CASZ1, CAT, CAV1, CBX2, CBX5, CBX7, CCAR2, CCDC3, CCL1, CCL20, CCN1, CCN2, CCN3, CCN5, CCNA2, CCNC, CCND1, CCR1, CCR2, CCR5, CD24, CD28, CD36, CD38, CD40, CD40LG, CD44, CDC20, CDC73, CDCA2, CDK19, CDK4, CDK5R1, CDK5R2, CDKN1A, CDKN1B, CDKN2A, CDKN3, CDON, CDX2, CEBPA, CEBPB, CEBPZ, CELF1, CETP, CFTR, CGA, CGAS, CHCHD5, CHD4, CHI3L1, CHRM1, CHRM3, CHRM4, CHUK, CIDEC, CIP2A, CISH, CITED2, CKAP2L, CKS1B, CKS2, CLCA2, CLDN7, CLEC11A, CLEC4G, CLOCK, CLTC, CLU, CMKLR1, CNOT6, CNOT6L, CNOT7, CNPY2, CNR1, CNTF, CNTFR, COL18A1, COL1A2, COL4A3, COL5A1, COLQ, COP1, COPS5, COPS8, CORT, CPE, CPT1B, CPXM1, CR1L, CREB1, CREB3L4, CREBBP, CREBZF, CREM, CRH, CRP, CRTAP, CRTC1, CSDE1, CSF1, CSF1R, CSF2, CSF3, CSK, CST5, CTBP1, CTBP2, CTCF, CTF1, CTLA4, CTNNAL1, CTNNB1, CTNNBIP1, CTSD, CTSG, CUL4A, CUX1, CX3CL1, CXCL10, CXCL12, CXCL8, CXCR4, CYB5R4, CYBA, CYBB, CYP19A1, CYP27A1, CYP46A1, CYP51A1, CYP7A1, DAB2, DAB2IP, DAXX, DBI, DCN, DDIT3, DDIT4, DDX17, DDX3X, DES, DGAT2, DGCR8, DHH, DICER1, DIO2, DIO3, DLGAP3, DLL1, DLL4, DMD, DMP1, DNAAF6, DNAJC3, DNMT1, DNMT3A, DNMT3B, DPP4, DPY30, DRD1, DRD2, DSCAM, DSG2, DSP, DTNBP1, DUSP1, DUSP5, DYRK1A, DYSF, E2F1, E2F2, E2F3, E2F4, E2F5, E2F7, EBF1, EDN1, EDN3, EEF1A2, EGF, EGFR, EGR1, EGR2, EGR3, EHF, EHHADH, EIF2AK2, EIF2AK3, EIF3A, EIF4E, EIF4EBP1, ELAVL1, ELF4, ELK1, ELK3, ELK4, ELL, ELN, ELOA, ELOVL2, ELOVL3, ELOVL5, EN1, ENG, ENTPD2, ENTPD5, EOMES, EP300, EP400, EPAS1, EPCAM, EPHB1, EPHB4, EPO, EPOR, ERBB2, ERBB3, ERBB4, ERVW-1, ESR1, ESR2, ESRRA, ETS1, ETS2, ETV5, EWSR1, EZH2, F2, F2R, F2RL1, F2RL3, F3, F5, F7, FA2H, FAAH, FABP1, FADD, FAF1, FANCA, FANCC, FANCD2, FANCG, FAS, FASLG, FASN, FBN1, FBXO25, FBXW7, FCGR2A, FDFT1, FFAR3, FGF1, FGF10, FGF12, FGF19, FGF2, FGF21, FGF23, FGF4, FGF7, FGFR1, FGFR2, FGFR4, FH, FKBP10, FKBP4, FLI1, FLOT1, FLT3LG, FMO3, FMR1, FN1, FOS, FOSB, FOSL1, FOSL2, FOXC1, FOXC2, FOXF1, FOXF2, FOXL2, FOXM1, FOXN4, FOXO1, FOXO3, FOXO4, FOXP3, FRMD6, FST, FUT4, FYN, FZD8, G6PC3, G6PD, GAB2, GABARAPL1, GABARAPL2, GADD45B, GADD45G, GALP, GAS2L3, GATA1, GATA2, GATA4, GATA6, GCG, GCLC, GCLM, GDF11, GDF15, GDF2, GDF9, GDNF, GFI1, GFI1B, GFRA2, GH1, GHR, GHRH, GJA1, GLI1, GLI2, GLI3, GLIS2, GNA13, GNA14, GNA15, GNAQ, GNAS, GNL2, GNL3L, GNRH1, GPAT3, GPAT4, GPER1, GPR55, GPS2, GPX1, GRB10, GRIA2, GRIN1, GRIN3A, GRK2, GRM2, GRPR, GSK3A, GSK3B, GSR, GSTA4, GSTO1, GTF2I, GTF2IRD1, GYS2, GZMB, H2AZ1, H3C14, HAND1, HAS1, HAS3, HBB, HDAC1, HDAC2, HDAC3, HDAC4, HDAC5, HDAC6, HDAC7, HDAC8, HDGF, HEPH, HES1, HES5, HEY1, HEY2, HGF, HHIP, HIC1, HIF1A, HIPK1, HIPK2, HLX, HMGA1, HMGB2, HMOX1, HNF4A, HNRNPA2B1, HNRNPD, HNRNPK, HOXA10, HOXA4, HOXA5, HOXA7, HOXB5, HOXB8, HOXC8, HOXD12, HOXD3, HRAS, HSD11B1, HSD17B13, HSD17B4, HSF1, HSPA5, HSPA9, HSPB1, HTT, HYAL1, IAPP, IBSP, ICAM1, ID1, ID2, ID3, ID4, IDH1, IDO1, IFI16, IFNA2, IFNAR1, IFNAR2, IFNB1, IFNE, IFNG, IFNL1, IFNL3, IFRD1, IFT57, IFT88, IGF1, IGF1R, IGF2, IGF2BP1, IGF2R, IGFBP1, IGFBP2, IGFBP3, IGFBP5, IHH, IKBKB, IKBKG, IKZF1, IKZF3, IL10, IL10RA, IL11RA, IL12A, IL12B, IL13, IL15, IL17A, IL18, IL1A, IL1B, IL1R1, IL1RN, IL2, IL21, IL24, IL27, IL27RA, IL3, IL31, IL33, IL4, IL4R, IL5, IL6, IL6R, IL7, ILF3, ING1, INHA, INHBA, INHBB, INS, INSIG1, INSIG2, INSR, IPMK, IRAK3, IRAK4, IRF1, IRF2, IRF2BP1, IRF3, IRF4, IRF7, IRF8, IRGM, IRS1, IRS2, ISL1, ISLR, ITCH, ITGA11, ITGA3, ITGA4, ITGA5, ITGAL, ITGAV, ITGB1, ITGB1BP1, ITGB2, ITGB3, ITGB5, ITGB6, ITGB8, JAG1, JAG2, JAK1, JAK2, JAK3, JARID2, JMJD1C, JMY, JUN, JUNB, JUND, KAT2A, KAT6A, KCNIP3, KCNJ10, KCNMA1, KCTD11, KDM1A, KDM3A, KDM3B, KDM5B, KDM8, KDR, KIDINS220, KIF1B, KIF3A, KISS1R, KIT, KITLG, KL, KLB, KLF1, KLF10, KLF11, KLF15, KLF2, KLF3, KLF4, KLF5, KLF6, KLF7, KLF9, KLK4, KMT2D, KNG1, KRAS, L1CAM, LAMP2, LAMTOR1, LAPTM4B, LARP1, LCK, LCN2, LDB1, LDLR, LDLRAP1, LEF1, LEP, LEPR, LETMD1, LGALS1, LGALS3, LHX1, LHX2, LIF, LILRB1, LIN28A, LIN28B, LIN9, LIPE, LIPG, LLGL2, LMNA, LMNB1, LMO2, LOXL1, LPIN1, LPL, LPXN, LRP6, LSM1, LUM, LYL1, MACROH2A1, MAF, MAFB, MAML1, MAOA, MAP2K1, MAP2K2, MAP2K3, MAP2K4, MAP2K5, MAP2K6, MAP2K7, MAP3K1, MAP3K14, MAP3K3, MAP3K5, MAP3K8, MAPK1, MAPK14, MAPK3, MAPK7, MAPK8, MAPK9, MAPT, MARCHF8, MAX, MBD3, MBNL1, MBOAT7, MBTPS1, MCF2, MCL1, MDK, MDM2, MDM4, MECOM, MECP2, MED1, MED12, MED13, MED28, MEDAG, MEF2C, MEF2D, MELK, MEOX2, MET, METTL1, METTL14, MEX3A, MFAP5, MFN2, MFSD2A, MGAT1, MGLL, MIF, MITF, MKNK1, MLX, MLXIPL, MMP1, MMP2, MMP7, MMP9, MNT, MOAP1, MPL, MPZ, MRTFA, MRTFB, MSC, MST1, MSTN, MSX1, MTA2, MTDH, MTF1, MTNR1A, MTNR1B, MTOR, MTTP, MUC1, MUCL1, MXD1, MYB, MYBL2, MYC, MYCN, MYD88, MYF6, MYOC, MYOCD, MYOD1, MYOG, MYRF, MYT1, NAA30, NAB2, NANOG, NBEAL2, NCF1, NCOA3, NCOA4, NCOA6, NCOR2, NCSTN, NDST1, NEDD4, NEDD9, NEIL2, NEK10, NEK2, NEK4, NELFA, NELFB, NELFCD, NELFE, NEU1, NEUROD1, NEUROG1, NEUROG2, NEUROG3, NFATC1, NFATC2, NFATC3, NFE2L2, NFIC, NFIL3, NFIX, NFKB1, NFKB2, NFKBIA, NFYA, NFYB, NGF, NGFR, NKX2-1, NKX2-3, NKX2-5, NKX3-1, NLRP3, NLRX1, NME1, NME3, NOC2L, NOG, NONO, NOS1, NOS3, NOSTRIN, NOTCH1, NOTCH3, NOTCH4, NOX4, NPAS4, NPC1, NPC1L1, NPPB, NPY, NR0B2, NR1D1, NR1D2, NR1H2, NR1H3, NR1H4, NR1I2, NR1I3, NR2C2, NR2F1, NR3C1, NR3C2, NR4A1, NR4A3, NR5A2, NRAS, NREP, NRG1, NRG2, NRG4, NRIP1, NRXN1, NSD2, NSF, NSUN6, NTRK1, NTRK2, NTRK3, NUDT16L1, NUMB, NUPR1, OBP2B, OGA, OGT, OLR1, OMA1, OR51E1, OSBPL8, OSM, OSMR, OSTM1, OTX2, OXT, OXTR, P2RX7, P2RY14, PACS1, PAF1, PAK2, PARD6A, PARP1, PARPBP, PAX2, PAX3, PAX6, PAX7, PAX8, PBRM1, PCLAF, PCYT2, PDE8A, PDGFB, PDGFC, PDGFRA, PDLIM2, PDPK1, PDX1, PDYN, PELP1, PENK, PEX5L, PFKFB3, PGF, PGR, PHB2, PHLDA1, PIAS1, PIAS2, PIERCE1, PIK3CA, PIK3R1, PIM1, PKD1, PKM, PKNOX2, PKP2, PLAGL1, PLAT, PLAU, PLAUR, PLCG1, PLG, PLK1, PLK3, PML, PNPLA2, POLG, POLR2A, POLR2M, POMC, POR, POSTN, POU2F2, POU4F1, POU5F1, PPARA, PPARD, PPARG, PPARGC1A, PPARGC1B, PPIG, PPM1A, PPP1CA, PPP1R13B, PPP1R13L, PPP2R2C, PPP3CB, PPP5C, PRDM1, PRDM4, PRDM8, PRKAA1, PRKAA2, PRKAG3, PRKAR2B, PRKCA, PRKCB, PRKCD, PRKCE, PRKCZ, PRKD1, PRKDC, PRKG1, PRKN, PRL, PRNP, PROM1, PSEN1, PSMB8, PSMB9, PSME3, PTEN, PTF1A, PTGER1, PTGER2, PTGER4, PTGES, PTGS1, PTGS2, PTH, PTHLH, PTK2, PTN, PTPMT1, PTPN1, PTPN11, PTPN3, PTPN6, PTPRB, PTPRJ, PTPRR, PTX3, PURA, PURB, PYGO2, PYHIN1, QKI, RAB7A, RABL6, RAC1, RACK1, RAF1, RALBP1, RAP1GAP, RARA, RARG, RARRES2, RASSF1, RASSF6, RASSF7, RASSF8, RB1, RBL2, RBP4, RBPJ, REL, RELA, RELB, REST, RETN, RETNLB, REV1, RFFL, RGCC, RGS4, RHBDF1, RHOA, RHOH, RICTOR, RIGI, RIPK1, RIPK2, RIPK3, RLIM, RLN2, RNASEH2B, RND3, RNF138, RNF139, RNF144B, RNF2, RNF34, RNF5, ROR1, RORA, RPE65, RPS15, RPS6KA3, RPS6KA5, RPS6KB1, RPSA, RPTOR, RRM2B, RRP1B, RUNX1, RUNX2, RXRA, RYR2, S100A6, S100A8, S100A9, S100B, S1PR2, S1PR3, SAFB, SALL2, SAR1B, SATB1, SATB2, SBDS, SCAP, SCARB1, SCD, SCIN, SCUBE3, SDC2, SEMA7A, SENP1, SENP3, SENP8, SERPINA3, SERPINB2, SERPINE1, SERPINF1, SETD2, SFRP1, SFTPA1, SGK1, SH3BP2, SH3TC2, SHC1, SHOX, SIAH1, SIAH2, SIN3B, SIRT1, SIRT2, SIRT6, SIX2, SIX5, SKIL, SLC16A2, SLC22A5, SLC27A2, SLC29A1, SLC2A1, SLC30A7, SLC39A14, SLC3A2, SLC5A8, SLC6A4, SLCO1B3, SMAD1, SMAD2, SMAD3, SMAD4, SMAD5, SMAD7, SMARCA2, SMARCA4, SMARCA5, SMARCB1, SMARCE1, SMURF2, SNAI1, SNAI2, SNCA, SND1, SNX27, SOCS1, SOCS3, SOD1, SOD2, SOST, SOX11, SOX2, SOX7, SOX9, SP1, SP100, SP110, SP3, SP4, SPARC, SPDEF, SPHK1, SPI1, SPOP, SPP1, SPTAN1, SRC, SRD5A1, SREBF1, SREBF2, SRF, SS18, SSRP1, SST, SSTR2, ST8SIA1, STAT1, STAT3, STAT4, STAT5A, STAT5B, STAT6, STEAP3, STK11, STK24, STK40, STUB1, SUB1, SULT1E1, SUMO3, SUPT16H, SUZ12, SYK, SYNM, SYVN1, TAC1, TAF1, TAF4, TAF6, TAFAZZIN, TAL1, TARDBP, TASP1, TBPL1, TBX2, TCF12, TCF21, TCF3, TCF4, TCOF1, TEAD1, TEAD2, TEAD3, TEAD4, TENM1, TERT, TET2, TEX11, TFAP2A, TFAP2B, TFAP2C, TFAP4, TFDP1, TFPI2, TFRC, TGFA, TGFB1, TGFB1I1, TGFB2, TGFB3, TGFBR1, TGFBR2, TGM2, THBS1, THRA, THRB, THY1, TICAM1, TIMP1, TIMP3, TLR2, TLR3, TLR4, TLR7, TLX1, TLX3, TMBIM1, TMSB4X, TNC, TNF, TNFAIP3, TNFRSF1A, TNFRSF8, TNFSF11, TOB1, TOPBP1, TOPORS, TOR1A, TOX, TP53, TP53BP2, TP53INP1, TP63, TP73, TPM3, TPPP2, TRAF3IP2, TREM1, TRERF1, TRIB1, TRIM24, TRIM25, TRIM33, TRPC1, TRPM3, TRPS1, TSC1, TSC2, TSHZ3, TTC5, TWIST1, TWSG1, TXN2, TXNIP, TXNRD1, TYMS, UBA1, UBA6, UBE3A, UBR5, UCHL1, UCHL3, UCN2, UCP1, UGCG, UIMC1, USF1, USP2, USP24, USP42, UXT, VCAN, VDR, VEGFA, VGLL3, VIP, VLDLR, VTN, VWF, WBP2, WNT1, WNT3A, WNT5A, WT1, WWC1, WWTR1, XDH, XIAP, YAP1, YBX1, YTHDF1, YWHAQ, YY1, ZBED1, ZBTB10, ZBTB16, ZBTB17, ZBTB33, ZBTB7A, ZFHX3, ZFP36, ZFP57, ZFYVE16, ZIC2, ZMPSTE24, ZNF100, ZNF106, ZNF202, ZNF24, ZNF254, ZNF346, ZNF429, ZNF43, ZNF431, ZNF451, ZNF524, ZNF528, ZNF665, ZNF708, ZNF85, ZNF91, ZUP1
